Source: Rummagene, which extracts columns of genes from supplementary tables. Genes are given as human symbols even where the study used another organism, and not in the table's order.

Genes (41): ATRX AXIN2 BRAF CIC EGFR EXO1 HDAC10 LRP1B MCM9 MDM2 MDM4 MLH1 MLH3 MSH2 MSH3 MSH4 MSH5 MSH6 MUTYH NF1 PDGFRA PDGFRB PIK3CA PIK3R1 PMS1 PMS2 POLD1 POLD2 POLD3 POLE POLE2 POLE4 PTEN RB1 RPA1 SAXO6 SETD2 TDG TERT TP53 XPC
Column: jci-136-205299-s218.xlsx-S1B-Gene

Genes (6): ATM BRCA2 HR NF1 PMS1 TP53
Column: jci-136-205299-s218.xlsx-S2O-marker

Genes (9): APC ATM B2M HR KMT2D NF1 POLE PTEN RAD50
Column: jci-136-205299-s218.xlsx-S2P-marker

Paper: PMC13626850
